Paper: PMC6150458
Gene lists read by software from the paper's tables and supplementary files (Rummagene). Names were converted to human gene symbols, whatever the organism studied; row order is not kept.

Column: v1.xml-Table_2-Gene
Genes (25): ACE, AGT, AGTR1, ANGPT2, BDNF, CETP, CFH, EPAS1, FLT1, FZD4, GP1BA, HMOX1, IGF1R, IHH, IL10, IL1B, KDR, LRP5, NDP, NOS3, TBX5, TGFB1, TLR4, TNF, TSPAN12
